Gene lists read by software from the paper's tables and supplementary files (Rummagene). Names were converted to human gene symbols, whatever the organism studied; row order is not kept.

Genes (6): GPR87, HPRT1, PLCB3, PYGL, SLC5A12, STC2
Column: BMRI2021-8824195.nxml--Gene
Caption: GPR87, PYGL, and SLC5A12. The prognostic risk markers based on glycolysis-related oncogenes are constructed (**Table 2**)  The information of six glycolysis-related genes associated with overall survival in patients with HNSCCHPRT1STC2PLCB3GPR87PYGLSLC5A12

Paper: PMC7889344
